Paper: PMC9665373
Gene lists read by software from the paper's tables and supplementary files (Rummagene). Names were converted to human gene symbols, whatever the organism studied; row order is not kept.

Column: pone.0275600.s013.docx-0-Gene
Caption: and day 4 cells from the NPC differentiation protocol (log2FC: 15.9 & FDR: 8.9×10−30; **S1 Table**)  Highly expressed genetic markers (log2FC > 10 & FDR <10−5) in hiPSCs compared to day 4 cells from the NPC differentiation protocol.(DOCX)  Click here for additional data file
Genes (32): ALDH1A1 BICDL2 BSPRY CALB1 CCKBR CDC50B CHST4 CR2 CRIPTO3 CUZD1 FOXD3 GRID2 HTR2C IDO1 LAD1 MARVELD3 MBP MFSD6 MYH2 NANOG NMRK2 NPTX1 RAB17 RIPOR2 SIX6 SLC27A2 SLC52A3 SYT4 TINAGL1 TJP3 TLE2 VWC2
